Gene lists read by software from the paper's tables and supplementary files (Rummagene). Names were converted to human gene symbols, whatever the organism studied; row order is not kept.

Genes (5): HDAC1, ATIC, RHEB, SPNS1, SQSTM1
Column: 12885_2020_Article_7277.nxml--Gene
Caption: The correlation between expression levels of the 6**2**  Multivariate cox regression analysis data of the prognosis-related ARGs in HCCHDAC1RHEBATICSPNS1SQSTM1

Paper: PMC7433127
